Paper: PMC11835751 (part 3 of 3)
Gene lists read by software from the paper's tables and supplementary files (Rummagene). Names were converted to human gene symbols, whatever the organism studied; row order is not kept.

Column: 41591_2024_3407_MOESM2_ESM.xlsx-Supplementary_Table_12-Supplementary_Table_12_Differentially_expressed_proteins_per_compartment_in_sPE_and_control_samples_in_Proteomics_dataset
Genes (1512): A2ML1 AAAS AARS2 ABCB6 ABCB8 ABCC3 ABCD3 ABCE1 ABHD11 ABHD16A ABO ACAA2 ACADVL ACIN1 ACLY ACOX3 ACP3 ACSF3 ACSL1 ACSL3 ACSL4 ACSL5 ACTA1 ACTA2 ACTB ACTBL2 ACTG1 ACTG2 ACTL6A ACTN1 ACTN3 ACTN4 ACTR1A ACTR3 ADAM10 ADAR ADD3 ADH5 AFDN AFG3L2 AGK AGPAT5 AGPS AGR2 AGRN AGTRAP AHCY AHNAK AIFM1 AIMP1 AIMP2 AIP ALB ALCAM ALDH16A1 ALDH18A1 ALDH3A2 ALDOA ALG1 ALG2 ALG9 ALYREF AMY1B ANK2 ANK3 ANKRD35 ANO10 ANXA1 ANXA2 ANXA4 ANXA5 ANXA6 AP1B1 AP1G1 AP1M2 AP1S1 AP2A1 AP2A2 AP2B1 AP2M1 AP3B1 AP3D1 AP3M1 APMAP APOA1 APOC3 APOD APOE APOH APOL2 APOO ARCN1 ARF1 ARF4 ARG1 ARHGAP1 ARHGEF1 ARL1 ARL6IP5 ARMCX3 ARPC1B ARPC4 ARSD ASAH1 ASPH ASPRV1 ATAD3A ATAD3B ATL3 ATP13A1 ATP1A1 ATP1B1 ATP1B3 ATP2A2 ATP2B4 ATP2C1 ATP5F1A ATP5F1B ATP5F1C ATP5F1D ATP5F1E ATP5ME ATP5MF ATP5MG ATP5MK ATP5PB ATP5PD ATP5PF ATP5PO ATP6V0A1 ATP6V0D1 ATP6V1A ATP6V1B2 AUP1 AZGP1 B2M B4GALT1 B4GALT4 BAG5 BAG6 BANF1 BASP1 BAX BCAP31 BCAS2 BCKDHA BCL2L13 BCLAF1 BCS1L BDH1 BGN BLMH BLVRB BPIFA1 BPNT2 BSG BTAF1 C19orf25 C1QBP C3 C4A C4B C4BPA CA1 CAD CALM2 CALML5 CALR CALU CAMK2D CAND1 CANX CAPN1 CAPN6 CAPNS1 CAPRIN1 CAPZA1 CAPZA2 CAPZB CASP14 CAT CAV1 CAVIN1 CBR1 CBX1 CBX3 CCAR1 CCAR2 CCDC47 CCT2 CCT3 CCT4 CCT6A CCT7 CCT8 CD36 CD44 CD59 CD81 CD9 CDC42 CDC42BPB CDC5L CDH1 CDH13 CDK5RAP3 CDS2 CEACAM1 CENPV CERS2 CFL1 CHCHD3 CHD4 CHMP4B CHP1 CIB1 CIRBP CISD2 CKAP4 CKB CLDN3 CLPTM1 CLTA CLTB CLTC CLU CMAS CMPK1 CNDP2 CNNM3 CNP CNPY2 COA3 COG1 COL14A1 COL18A1 COL1A1 COL1A2 COL3A1 COL4A1 COL4A2 COL6A1 COL6A2 COL6A3 COL7A1 COLGALT1 COMT COPA COPB1 COPB2 COPE COPG1 COPG2 COPZ1 CORO1C COX4I1 COX5A COX5B COX6B1 COX6C COX7A2 COXFA4 CP CPM CPSF6 CPT1A CPT2 CRIP2 CROCC CROCC2 CRYAB CS CSE1L CSNK2A1 CSRP1 CSRP2 CST1 CST4 CTNNA1 CTNNA2 CTNNB1 CTNND1 CTSD CTTN CUX1 CYB5A CYB5B CYB5R1 CYB5R3 CYC1 CYFIP1 CYP20A1 CYP26A1 CYP27A1 CYP51A1 DAD1 DAP3 DARS1 DARS2 DCAKD DCD DCN DCTN1 DCTN2 DCTN4 DDB1 DDOST DDRGK1 DDX1 DDX17 DDX21 DDX23 DDX39B DDX3X DDX5 DDX6 DECR1 DEFA3 DEK DERL1 DES DHRS1 DHRS7 DHRS7B DHX15 DHX9 DIABLO DIAPH1 DIS3 DKC1 DLAT DLD DLST DNAJA1 DNAJA2 DNAJA3 DNAJB11 DNAJC10 DNAJC11 DNAJC13 DNAJC9 DNM2 DOLPP1 DPF2 DPM1 DPM3 DPP4 DPYSL2 DSC1 DSC2 DSG1 DSG2 DSP DTX3L DUOX1 DUOXA1 DYNC1H1 DYNC1I2 DYNC1LI1 DYNC1LI2 DYNLL1 DYNLL2 DYNLRB1 DYSF ECH1 ECHS1 ECI2 EEF1A1 EEF1B2 EEF1D EEF1E1 EEF1G EEF2 EFHD2 EFTUD2 EGFR EHD2 EIF2AK2 EIF2S3 EIF3A EIF3B EIF3C EIF3F EIF3G EIF3L EIF4A1 EIF4A2 EIF4A3 EIF6 ELAPOR1 ELAVL1 ELP3 EMC1 EMC10 EMC2 EMC7 EMD EMILIN1 EMILIN3 ENDOD1 ENDOG ENG ENO1 ENPEP ENPP3 EPB41L2 EPCAM EPHX1 EPPK1 EPRS1 ERG28 ERGIC1 ERGIC2 ERLEC1 ERLIN1 ERLIN2 ERMP1 ERP29 ERP44 ESYT1 ESYT2 ETFA ETFDH EVPL EWSR1 EZR F11R F13A1 FABP5 FAF2 FAM120A FAM162A FAM177A1 FAM20B FAM3C FARP1 FARSA FASN FAU FBL FBLN1 FBLN5 FBN1 FCSK FDFT1 FGA FGB FGG FIS1 FKBP11 FKBP8 FLG FLG2 FLII FLNA FLNB FLOT1 FLOT2 FMR1 FN1 FREM2 FUBP3 FUS FXR1 FXR2 G3BP1 G3BP2 GAK GALNT2 GALNT4 GANAB GAPDH GAR1 GATD3 GBA1 GBE1 GCN1 GDI2 GFPT1 GGT1 GHDC GLG1 GLIPR2 GLUD1 GNA11 GNA13 GNAI1 GNAI2 GNAI3 GNAQ GNAS GNB1 GNB2 GNG12 GNLY GOLGA2 GOLGA5 GOLGB1 GOLM1 GOLPH3 GOLT1B GPD2 GPHRB GPI GPX1 GPX3 GSN GSTP1 GTF2I GYS1 GZMA H1-0 H1-1 H1-10 H1-2 H1-3 H1-4 H1-5 H2AC18 H2AC19 H2AC21 H2AC6 H2AX H2AZ1 H2AZ2 H2BC11 H2BC12L H2BC13 H2BC14 H2BC21 H2BC26 H3-3A H3-3B H3-7 H3C1 H3C12 H3C13 H3C15 H4C1 H4C16 HACD3 HACL2 HADHA HADHB HAL HBA1 HBA2 HBB HBD HDAC2 HDLBP HFE HINT1 HINT2 HIP1 HIP1R HK1 HLA-A HLA-B HLA-C HLA-DRB1 HM13 HMGB1 HMGCR HMGN2 HMGN3 HMOX2 HNRNPA0 HNRNPA1 HNRNPA2B1 HNRNPA3 HNRNPAB HNRNPC HNRNPD HNRNPDL HNRNPF HNRNPH1 HNRNPH2 HNRNPH3 HNRNPK HNRNPL HNRNPM HNRNPR HNRNPU HNRNPUL1 HNRNPUL2 HP1BP3 HRG HRNR HSD11B2 HSD17B10 HSD17B11 HSD17B12 HSD17B2 HSD17B4 HSDL1 HSP90AA1 HSP90AB1 HSP90B1 HSPA1B HSPA2 HSPA5 HSPA6 HSPA8 HSPA9 HSPB1 HSPB6 HSPD1 HSPE1 HSPG2 HUWE1 HYOU1 IARS1 IARS2 IDH1 IDH2 IFI16 IGF2BP2 IGF2R IGFBP7 ILF2 ILF3 ILK IMMT IMPDH2 IPO5 IPO9 IQGAP1 IQGAP2 ITGA1 ITGA2 ITGA6 ITGAV ITGB1 ITGB4 ITGB8 ITPR3 ITPRID2 JUP KARS1 KHDRBS1 KHSRP KIAA2013 KIDINS220 KIF13B KIF5B KMO KPNB1 KPRP KRT1 KRT10 KRT13 KRT14 KRT16 KRT17 KRT18 KRT19 KRT2 KRT27 KRT4 KRT5 KRT6A KRT6B KRT6C KRT7 KRT71 KRT72 KRT77 KRT78 KRT8 KRT80 KRT84 KRT85 KRT9 KTN1 LAMA5 LAMB1 LAMB2 LAMB3 LAMC1 LAMP1 LAMP2 LAMTOR1 LAMTOR3 LARS1 LASP1 LBR LDHA LDHB LETM1 LGALS1 LGALS3 LGALS3BP LGALS7 LGALS9 LIMA1 LIMS1 LIMS3 LLGL2 LMAN1 LMAN2 LMNA LMNB1 LMNB2 LNPK LONP1 LPCAT3 LPP LRP1 LRPPRC LRRC1 LRRC59 LSS LTA4H LUM LYZ M6PR MACF1 MACROH2A1 MACROH2A2 MAGED1 MAGOHB MAGT1 MAL2 MAN1B1 MAN2A1 MAOA MAOB MAP1S MAP3K5 MAP4 MARCKS MARS1 MATR3 MBOAT7 MCCC1 MCCC2 MCM7 MCU MDH2 MFN1 MFN2 MGAT1 MGST1 MGST2 MGST3 MLEC MME MMP26 MOGS MPC2 MPDU1 MPZL2 MRE11 MROH1 MRPL1 MRPL10 MRPL12 MRPL13 MRPL21 MRPL23 MRPL50 MSN MT-ATP6 MT-CO2 MT-ND4 MT-ND5 MTA2 MTARC1 MTCH1 MTCH2 MTDH MTHFD1 MTX2 MVP MXRA7 MYADM MYH10 MYH11 MYH14 MYH9 MYL12A MYL6 MYL9 MYO1C MYO1D MYO1E MYO5C MYO6 MYOF NAMPT NAP1L1 NAPA NAT10 NBAS NCBP1 NCCRP1 NCEH1 NCKAP1 NCLN NCSTN NDRG2 NDUFA10 NDUFA11 NDUFA13 NDUFA2 NDUFA5 NDUFA6 NDUFA8 NDUFA9 NDUFB10 NDUFB4 NDUFB8 NDUFB9 NDUFS1 NDUFS2 NDUFS3 NDUFS5 NDUFS6 NDUFS7 NDUFV1 NDUFV2 NES NFIC NHERF2 NHP2 NIBAN2 NID1 NID2 NLRX1 NME2 NME3 NNT NOL6 NOL9 NOLC1 NOMO2 NONO NOP56 NOP58 NPEPPS NPLOC4 NPM1 NPTN NRAS NSDHL NSUN2 NT5E NUCB1 NUCB2 NUCLEOLIN NUDT21 NUMA1 NUP107 NUP133 NUP153 NUP155 NUP160 NUP205 NUP210 NUP37 NUP43 NUP62 NUP85 NUP88 NUP93 NXF1 OCIAD1 OCIAD2 OGDH OGN OPA1 OSTC OXSR1 P4HA1 P4HA2 P4HB PA2G4 PABPC1 PABPC4 PABPN1 PAEP PAFAH1B1 PAPSS1 PAPSS2 PARP1 PARP4 PARP9 PBXIP1 PC PCBP1 PCBP2 PCCB PCYOX1 PDCD6IP PDHA1 PDHB PDIA3 PDIA4 PDIA5 PDIA6 PDLIM1 PDLIM5 PDXDC1 PDXK PDZD8 PELP1 PEX11B PFDN5 PFKL PFN1 PGK1 PGRMC1 PGRMC2 PHB1 PHB2 PHGDH PHLDB1 PHYHD1 PICALM PIGK PIGO PIGR PIGS PIGT PIGU PIP PKHD1L1 PKM PKP2 PKP3 PKP4 PLEC PLEKHA7 PLG PLIN3 PLOD1 PLOD3 PML PNPLA6 POF1B POLR2A POLR2B POLR2C POLR2H PON2 POR PPIA PPIB PPL PPP1CA PPP1CB PPP1CC PPP2CA PPP2R1A PRAF2 PRDX1 PRDX2 PRDX3 PRDX4 PRDX5 PRF1 PRH1 PRKAA1 PRKAG1 PRKAR1A PRKAR2A PRKCSH PRKDC PRKRA PRMT1 PRODH PRPF19 PRPF4 PRPF40A PRPF6 PRPF8 PRSS2 PRXL2A PSAP PSMA1 PSMA2 PSMA5 PSMA6 PSMB8 PSMC1 PSMC3 PSMC4 PSMC5 PSMC6 PSMD1 PSMD11 PSMD12 PSMD14 PSMD2 PSMD3 PSMD5 PSMD6 PSMD7 PSPC1 PTBP1 PTBP3 PTDSS1 PTGES2 PTGFRN PTGS1 PTK7 PTPN23 PTPRC PTRH2 PURA PURB PXDN PYCR1 PYCR2 PYGB PYGL QARS1 QSOX2 RAB10 RAB11B RAB13 RAB14 RAB18 RAB1A RAB1B RAB21 RAB27A RAB2A RAB31 RAB35 RAB3D RAB4A RAB4B RAB5A RAB5B RAB5C RAB6A RAB6D RAB7A RAB8A RAB8B RAB9A RAC1 RAC2 RACK1 RAD50 RAI14 RALA RALY RAN RANBP2 RANGAP1 RAP1A RAP1B RARS1 RBBP4 RBM10 RBM14 RBM25 RBM3 RBM39 RBM4 RBM8A RBMX RBMXL1 RCC1 RCN1 RCN2 RCN3 RDH10 RDH11 RDH13 REEP5 RER1 RETREG3 RETSAT RHOA RHOC RHOG RHOT2 RHPN2 RMDN3 RNF213 RNPS1 RPL10 RPL10A RPL11 RPL12 RPL13 RPL13A RPL14 RPL15 RPL17 RPL18 RPL18A RPL19 RPL21 RPL22 RPL23 RPL23A RPL24 RPL26 RPL27 RPL27A RPL29 RPL3 RPL30 RPL31 RPL34 RPL35 RPL35A RPL37A RPL38 RPL4 RPL5 RPL6 RPL7 RPL7A RPL8 RPL9 RPLP0 RPLP1 RPLP2 RPN1 RPN2 RPS10 RPS11 RPS12 RPS13 RPS14 RPS15A RPS16 RPS17 RPS18 RPS19 RPS2 RPS20 RPS23 RPS24 RPS25 RPS26 RPS27 RPS27A RPS28 RPS29 RPS3 RPS3A RPS4X RPS5 RPS6 RPS6KA5 RPS7 RPS8 RPS9 RPSA RRAGA RRAS RRBP1 RSL1D1 RTCB RTN4 RTRAF RUVBL1 RUVBL2 S100A10 S100A7 S100A8 S100A9 SACK1H SACM1L SAFB SAFB2 SAMHD1 SAMM50 SAP18 SAR1A SART1 SCAMP1 SCAMP2 SCAMP3 SCARB2 SCCPDH SCFD1 SCOC SCP2 SCRIB SDHA SDHB SDR39U1 SEC11A SEC13 SEC16A SEC22B SEC23A SEC23B SEC24B SEC24C SEC31A SEC61A1 SEC61B SEC63 SEL1L SEPTIN2 SEPTIN7 SEPTIN9 SERBP1 SERPINA3 SERPINB3 SERPINB4 SERPINH1 SF3B1 SF3B2 SF3B3 SF3B6 SFN SFPQ SFXN1 SFXN3 SGPL1 SH3GLB1 SKIC8 SLC16A1 SLC18A2 SLC25A1 SLC25A10 SLC25A11 SLC25A12 SLC25A13 SLC25A22 SLC25A24 SLC25A3 SLC25A4 SLC25A5 SLC25A6 SLC26A2 SLC27A3 SLC27A4 SLC2A1 SLC2A14 SLC30A7 SLC34A2 SLC35F6 SLC39A14 SLC3A2 SLC44A1 SLC44A2 SLC4A1 SLC4A7 SLC75A1 SLC7A1 SLC7A4 SLIRP SMARCA2 SMARCA4 SMARCA5 SMARCC2 SMARCE1 SMC1A SMC3 SMCHD1 SMIM22 SMR3B SMU1 SNAP23 SND1 SNRNP200 SNRNP40 SNRNP70 SNRPA1 SNRPB SNRPD1 SNRPD2 SNRPD3 SNRPE SNRPF SNRPN SNTB2 SNU13 SNW1 SNX9 SOD2 SON SORBS2 SORD SORT1 SPATA18 SPCS2 SPCS3 SPINT1 SPRR2B SPTAN1 SPTBN1 SPTBN2 SPTLC1 SQLE SQOR SRD5A3 SRP14 SRP68 SRP72 SRP9 SRPRA SRPRB SRRT SRSF1 SRSF10 SRSF3 SRSF6 SRSF7 SRSF9 SSBP1 SSR1 SSR3 SSR4 SSRP1 STAT3 STEAP4 STIM1 STOM STOML2 STT3A STT3B STX12 STX4 STX8 SUMF2 SUMO4 SUN2 SUPT16H SURF4 SYNCRIP SYNE2 SYNGR2 SYNJ2BP SYPL1 TADA2B TAF15 TAP1 TAP2 TAPBP TARDBP TBL1XR1 TBL2 TBL3 TCIRG1 TCP1 TECR TES TEX10 TF TFAM TFRC TGFB1I1 TGFBI TGM2 TGM3 THEM6 THRAP3 THY1 TIMM17B TIMM50 TIMM9 TJP1 TKFC TKT TLN1 TM9SF1 TM9SF2 TM9SF3 TM9SF4 TMC4 TMED1 TMED10 TMED2 TMED3 TMED4 TMED7 TMED9 TMEM109 TMEM11 TMEM14C TMEM161A TMEM165 TMEM167A TMEM205 TMEM33 TMEM43 TMEM63A TMOD1 TMOD3 TMPO TMT1A TMTC3 TMX1 TMX2 TMX4 TNPO1 TOLLIP TOMM20 TOMM22 TOMM40 TOMM70 TOP1 TOP2B TOR1AIP1 TP53BP1 TPD52 TPD52L1 TPD52L2 TPI1 TPM1 TPM3 TPM4 TPP1 TPR TRA2A TRA2B TRAM1 TRAP1 TRAPPC3 TRIM25 TRIM28 TRPM4 TSLIG3A TSPAN14 TSPO TTLL12 TUBA1A TUBA1B TUBA1C TUBA4A TUBB TUBB2A TUBB2B TUBB3 TUBB4B TUBB6 TUBGCP2 TUFM TWF2 TXN TXNDC5 U2AF1 U2AF2 UBA1 UBA52 UBAP2L UBE4A UBR4 UBTF UBXN4 UFL1 UFSP2 UGGT1 UNC45A UPF1 UQCR10 UQCRB UQCRC1 UQCRC2 UQCRFS1 UQCRH UQCRQ USO1 USP5 USP7 USP9Y UTRN VAMP2 VAMP8 VAPA VAPB VARS1 VAT1 VCAN VCL VCP VDAC1 VDAC2 VDAC3 VIM VPS13C VPS29 VPS33A VPS35 VPS4A VTN VWA8 WASF2 WDR1 WDR18 WDR36 WFS1 XPO1 XRCC5 XRCC6 YBX1 YIPF4 YLPM1 YWHAB YWHAE YWHAG YWHAH YWHAQ YWHAZ ZC3HAV1 ZG16B ZMPSTE24 ZNF185 ZW10 ZYX
